Paper: PMC13649218
Source: Rummagene, which extracts columns of genes from supplementary tables. Genes are given as human symbols even where the study used another organism, and not in the table's order.

Column: Table2.docx-0-Gene; Table5.xlsx-all_orthologs_q_5x10-8-genename
Genes (37): AGER AIM2 ANKRD42 BCL2L11 BTK CARD9 CD36 CD40LG CLU EIF2AK2 FOXO3 IL18 IL18R1 IL1B LGALS9 MALT1 MYD88 NOD1 NOD2 PLCG2 PRKCQ PYCARD RBCK1 RIPK1 RIPK2 RIPK4 RPS3 RTKN2 SOSTDC1 SPHK1 STAT3 TERF2IP TNFRSF11A TNFSF11 TP53 TRAF2 ZBTB7A

Column: Table5.xlsx-all_ortholongs_q_0_01-genename
Genes (208): ACTN4 AGER AGO1 AGO3 AGT ALK ANKRD42 APP ARHGEF2 AXIN2 BCAP31 BCL2L11 BIRC2 BIRC3 BTK C1QTNF4 CALR CAMK2A CARD11 CARD14 CARD9 CAV1 CCL19 CD36 CD40LG CD86 CER1 CHRD CIB1 CILP CLCN3 CLEC6A CLEC7A CLU CREB1 CRIM1 CRNN CSNK1A1 DAB2 DAND5 DDIT3 DHX33 DHX9 DKKL1 DLX1 EDAR EDN1 EIF2AK2 ERC1 FASLG FER FIS1 FKBP1A FRZB GGCX GRB10 GRIN1 GSK3A GSK3B HAND2 HSPA1B HTRA3 ID2 ID3 IKBKB IL12B IL18 IL18R1 IL18RAP IL1A IL1B IL1RAP IL23A IL33 INAVA LAMTOR5 LAPTM5 LCN2 LEMD3 LGALS9 LMO3 LPL LRRC19 LTA LTB MALT1 MAP3K13 MAPK9 MAPKAPK2 MTMR4 MTPN NCOR2 NHERF1 NKD2 NLRC4 NOCT NPM1 NR3C2 NTRK1 PANX1 PDCD4 PELI1 PHB1 PIDD1 PLA2G1B PLCG2 PMAIP1 PPARG PPIA PPP2CA PPP5C PRDX3 PRICKLE1 PRKCH PRKCQ PRKD2 PSMA6 PTBP1 PTP4A3 PTPRJ PYHIN1 RAB27A RAB7B RACK1 RAPGEF1 RBX1 RC3H1 RC3H2 RFPL1 RFPL2 RFPL3 RFPL4A RFPL4AL1 RHEBL1 RIPK1 RIPK2 RIPK3 RIPK4 RNF25 RNF31 ROR1 RPS3 RPS6KA4 RPS6KA5 RPTOR S100A12 S100A8 S100A9 S100B SASH1 SKIL SKOR2 SLC5A3 SLCO3A1 SMAD6 SMAD7 SMURF1 SOCS3 SOSTDC1 SPHK1 STK4 STUB1 SULT1E1 TCIM TERF2IP TFRC TIRAP TLR2 TLR6 TLR9 TMEM106A TMEM53 TMEM64 TNFSF10 TNFSF15 TNFSF18 TP53 TRADD TRAF1 TRAF2 TRAF5 TRAF6 TRAF7 TRIM14 TRIM25 TRIM26 TRIM34 TRIM38 TRIM44 TRIM5 TRIM52 TRIM55 TRIM56 TRIM58 TRIM6 TRIM62 TRIM68 TRIP6 UBE2N UBE2V1 VCP VPS11 WIF1 WNT5B YBX3 ZBTB7A ZNF268 ZNF385A

Column: Table5.xlsx-all_orthologs_q_0_05-genename
Genes (200): ACTN4 AGER AGO1 AGO3 AGT ALK ANKRD42 APP ARHGEF2 AXIN2 BCAP31 BCL2L11 BIRC2 BIRC3 BTK C1QTNF4 CALR CAMK2A CARD11 CARD14 CARD9 CAV1 CCL19 CD36 CD40LG CD86 CER1 CHRD CIB1 CILP CLCN3 CLEC6A CLEC7A CLU CREB1 CRIM1 CRNN CSNK1A1 DAB2 DAND5 DHX33 DHX9 DKKL1 DLX1 EDAR EDN1 EIF2AK2 ERC1 F2R FASLG FIS1 FKBP1A FRZB GGCX GRB10 GRIN1 GSK3A GSK3B HAND2 HMGB1 HSPA1B HTRA3 HYAL2 ID2 ID3 IKBKB IL12B IL18R1 IL18RAP IL1A IL1B IL1RAP IL23A IL33 INAVA LAMTOR5 LCN2 LEMD3 LMO3 LPL LRRC19 LTA LTB MALT1 MAP3K13 MAPK9 MAPKAPK2 MAVS MTMR4 MTPN NCOR2 NHERF1 NKD2 NKX2-5 NLRC4 NOCT NPM1 NR3C2 PANX1 PDCD4 PELI1 PIDD1 PLA2G1B PLCG2 PMAIP1 PPARG PPIA PPP2CA PPP5C PRDX3 PRICKLE1 PRKCH PRKCQ PRKD2 PSMA6 PTBP1 PTP4A3 PYHIN1 RAB27A RAB7B RACK1 RAPGEF1 RBX1 RC3H1 RC3H2 RFPL1 RFPL2 RFPL3 RFPL4A RFPL4AL1 RHEBL1 RIPK2 RIPK3 RIPK4 RNF25 RNF31 ROR1 RPS3 RPS6KA4 RPS6KA5 RPTOR S100A12 S100A8 S100A9 S100B SASH1 SKIL SKOR2 SLC5A3 SLCO3A1 SMAD6 SMURF1 SOCS3 SOSTDC1 SPHK1 STK4 SULT1E1 TCIM TERF2IP TFRC TLR6 TMEM106A TMEM53 TMEM64 TNFSF10 TNFSF15 TNFSF18 TP53 TRADD TRAF1 TRAF2 TRAF5 TRAF6 TRAF7 TRIM14 TRIM25 TRIM26 TRIM34 TRIM38 TRIM44 TRIM5 TRIM52 TRIM55 TRIM56 TRIM58 TRIM6 TRIM62 TRIM68 TRIP6 UBE2N UBE2V1 VPS11 WIF1 WNT5B YBX3 ZBTB7A ZFP36 ZFP36L1 ZNF268 ZNF385A

Column: Table5.xlsx-human_mouse_rat_q_0_01-genename
Genes (186): ACTN4 AGER AGT ALK ANKRD42 APP ARHGEF2 AXIN1 AXIN2 BCAP31 BCL2L11 BIRC2 BIRC3 BOK BTK C1QTNF4 CAMK2A CARD11 CARD14 CARD9 CAV1 CCL19 CD36 CD40LG CD86 CER1 CHRD CIB1 CILP CLEC6A CLEC7A CLU CRIM1 CRNN CSNK1A1 CYBA DAB2 DAND5 DDIT3 DHX33 DHX9 DKKL1 DLX1 EIF2AK2 ERC1 FASLG FER FKBP1A FRZB GRB10 GRIN1 GSK3B HSPA1B HTRA3 IKBKB IL12B IL18 IL18R1 IL18RAP IL1A IL1B IL1RAP IL23A INAVA LAMTOR5 LAPTM5 LEMD3 LGALS9 LMO3 LPL LRRC19 LTA LTB MALT1 MAP3K13 MAP3K7 MTMR4 MTPN NKD2 NLRC4 NOCT NOD1 NOD2 NOTCH1 NPM1 NR3C2 NTRK1 NUPR1 PDCD4 PELI1 PHB1 PHB2 PIDD1 PLA2G1B PLCG2 PMAIP1 PPARG PPIA PPP2CA PRDX3 PRICKLE1 PRKCH PRKCQ PRKD2 PSMA6 PTP4A3 PYHIN1 RAB27A RAB7B RACK1 RAPGEF1 RBX1 RFPL1 RFPL2 RFPL3 RFPL4A RFPL4AL1 RHEBL1 RIPK1 RIPK2 RIPK3 RIPK4 RNF25 RNF31 ROR1 RPS3 RPS6KA4 RPS6KA5 RPTOR S100A12 S100A8 S100A9 SASH1 SKIL SKOR2 SLC5A3 SLCO3A1 SMAD6 SMURF1 SOSTDC1 SPHK1 STAT3 SULT1E1 TCIM TERF2IP TFRC TIRAP TLR2 TLR6 TLR9 TMEM106A TMEM53 TMEM64 TNFRSF11A TNFSF10 TNFSF11 TNFSF15 TNFSF18 TRADD TRAF1 TRAF2 TRAF5 TRAF6 TRAF7 TRIM14 TRIM25 TRIM26 TRIM32 TRIM34 TRIM38 TRIM44 TRIM5 TRIM52 TRIM55 TRIM56 TRIM58 TRIM6 TRIM62 TRIM68 TRIP6 UBE2N UBE2V1 VCP ZBTB7A ZNF268 ZNF385A

Column: Table5.xlsx-human_mouse_rat_q_0_05-genename
Genes (188): ACTN4 AGER AGT ALK ANKRD42 APP ARHGEF2 AXIN1 AXIN2 BCAP31 BCL2L11 BIRC2 BIRC3 BOK BTK C1QTNF4 CAMK2A CARD11 CARD14 CARD9 CAV1 CCL19 CD36 CD40LG CD86 CER1 CHRD CIB1 CILP CLEC6A CLEC7A CLU CRIM1 CRNN CSNK1A1 CYBA DAB2 DAND5 DDIT3 DHX33 DHX9 DKKL1 DLX1 EIF2AK2 ERC1 FASLG FER FKBP1A FRZB GRB10 GRIN1 GSK3B HSPA1B HTRA3 IKBKB IL12B IL18 IL18R1 IL18RAP IL1A IL1B IL1RAP IL23A INAVA LAMTOR5 LAPTM5 LEMD3 LGALS9 LMO3 LPL LRRC19 LTA LTB MALT1 MAP3K13 MAP3K7 MTMR4 MTPN NHERF1 NKD2 NLRC4 NOCT NOD1 NOD2 NOTCH1 NPM1 NR3C2 NTRK1 NUPR1 PDCD4 PELI1 PHB1 PHB2 PIDD1 PLA2G1B PLCG2 PMAIP1 PPARG PPIA PPP2CA PRDX3 PRICKLE1 PRKCH PRKCQ PRKD2 PSMA6 PTP4A3 PYHIN1 RAB27A RAB7B RACK1 RAPGEF1 RBX1 RFPL1 RFPL2 RFPL3 RFPL4A RFPL4AL1 RHEBL1 RIPK1 RIPK2 RIPK3 RIPK4 RNF25 RNF31 ROR1 RPS3 RPS6KA4 RPS6KA5 RPTOR S100A12 S100A8 S100A9 SASH1 SKIL SKOR2 SLC5A3 SLCO3A1 SMAD6 SMURF1 SOSTDC1 SPHK1 STAT3 STUB1 SULT1E1 TCIM TERF2IP TFRC TIRAP TLR2 TLR6 TLR9 TMEM106A TMEM53 TMEM64 TNFRSF11A TNFSF10 TNFSF11 TNFSF15 TNFSF18 TRADD TRAF1 TRAF2 TRAF5 TRAF6 TRAF7 TRIM14 TRIM25 TRIM26 TRIM32 TRIM34 TRIM38 TRIM44 TRIM5 TRIM52 TRIM55 TRIM56 TRIM58 TRIM6 TRIM62 TRIM68 TRIP6 UBE2N UBE2V1 VCP ZBTB7A ZNF268 ZNF385A

Column: Table5.xlsx-human_mouse_rat_q_5x10-8-genename
Genes (31): AGER AIM2 ANKRD42 BCL10 CARD9 CD36 CD40LG CLU EIF2AK2 IL1B LGALS9 MALT1 NOD1 NOD2 PLCG2 PRKCQ PYCARD RELA RIPK1 RIPK2 RIPK4 RPS3 RTKN2 SPHK1 STAT3 TERF2IP TNFRSF11A TNFSF11 TNFSF14 TRAF2 ZBTB7A
